Paper: PMC12581556
Gene lists read by software from the paper's tables and supplementary files (Rummagene). Names were converted to human gene symbols, whatever the organism studied; row order is not kept.

Column: 12885_2025_Article_15140.nxml-Table_3-Genes_with_deletion
Genes (5): DLEU7, KPNA3, RB1, RNASEH2B, SPRYD7
